Paper: PMC6382899
Gene lists read by software from the paper's tables and supplementary files (Rummagene). Names were converted to human gene symbols, whatever the organism studied; row order is not kept.

Column: AJC-21-2.nxml--Gene
Caption: with controls, respectively, of which the top 40 differently expressed circRNAs were listed in **Table 3**  Top 40 differently expressed circRNAs in the AF groupABCD3FRMD4BHOMER1TBC1D1PLEKHA5CEP350C9orf84SORBS1ANO5MYPNTTNMLIPHDAC9EMBTTBK2NHLRC2RNF216LYPLAL1DAPK2ANK2RBM27CADM1KIAA1217GRXCR2TRDNKIAA0907
Genes (26): SHOC1, GRXCR2, PLEKHA5, NHLRC2, TBC1D1, ANK2, HOMER1, KHDC4, TTN, EMB, MYPN, CEP350, TRDN, RNF216, TTBK2, ANO5, HDAC9, ABCD3, SORBS1, RBM27, KIAA1217, CADM1, LYPLAL1, DAPK2, FRMD4B, MLIP
